Paper: PMC6744561 (part 3 of 5)
Source: Rummagene, which extracts columns of genes from supplementary tables. Genes are given as human symbols even where the study used another organism, and not in the table's order.

Column: 41467_2019_12125_MOESM6_ESM.xlsx-diff_gene_DCIS_vs_normal_CD10_S-gene
Caption: unrelated. To investigate CD10+ myoepithelial cells in DCIS we first analyzed the ratios of CD10+CD**4**  Supplementary Data 4
Genes (694): A2ML1, AADACL3, ABCB5, ABCF3, ACCSL, ACRV1, ACSBG1, ACSL6, ACTL10, ACVR1B, ACY3, ADAMTS3, ADARB1, ADGRA1, ADGRB1, ADGRE1, ADORA2A, ADRB3, AGER, AGMAT, AICDA, AIPL1, AKAP8L, AMH, AMN, ANAPC2, ANK1, ANKRD39, ANKRD40CL, ANKS4B, ANXA9, AOX1, AP1B1, AP4M1, APBA3, AQP6, ARHGAP11A, ARHGAP39, ARHGAP4, ARHGAP9, ARHGEF18, ARK2C, ARL15, AS3MT, ASCL1, ATAD3A, ATG4B, ATP8A2, ATXN7L2, AURKAIP1, AVPR1A, BAK1, BARHL2, BCDIN3D, BCL2L15, BEND2, BOP1, BPIFB1, BRDT, BRSK1, BSCL2, BSND, BTD, C10orf120, C10orf53, C10orf71, C11orf16, C16orf89, C17orf67, C1QC, C8orf82, CA6, CACNA2D4, CACNG8, CALCB, CAMK2N2, CAPN10, CARD10, CASP10, CASQ2, CASTOR1, CBR3, CCDC190, CCDC198, CCDC97, CCNB1, CCNO, CD2, CD22, CD274, CD34, CD3D, CD70, CD79A, CD96, CDC42BPB, CEACAM19, CEACAM5, CEACAM8, CELA3A, CELF3, CENPB, CENPH, CEP41, CEP76, CERS1, CFAP57, CH25H, CHAC2, CHADL, CHN2, CHPF2, CHST7, CIAO3, CILP2, CLCNKA, CLEC4C, CLEC4E, CMTM8, CNGA4, CNTN4, COL17A1, COL4A5, COL6A5, COL9A3, CORIN, CPM, CPOX, CPSF1, CPTP, CR1, CRIP1, CRIPTO3, CRNN, CSDC2, CSF2RA, CSF3, CSK, CSMD2, CSPG5, CT45A2, CT45A3, CTNNB1, CTSZ, CTU2, CXCL10, CXCL8, CYP17A1, CYP27B1, CYP2C18, CYP4A11, CYP4Z1, DAPK3, DCDC2, DGKB, DGKD, DGKQ, DLGAP2, DLL3, DLST, DMPK, DMWD, DNAH3, DNAJC6, DOHH, DOK7, DPH2, DPM1, DUS4L, DUSP26, DUSP9, DUXA, DYDC1, DYNLL2, E2F2, EEF1E1, EFCAB11, ELAVL4, ELK3, ELP2, EMX2, ENGASE, EPHA10, EPHB4, EPS8L1, ERCC8, ERN1, ESRP2, EXOSC3, F13A1, F2, F5, FAAP100, FABP3, FADD, FAM186A, FAM53B, FBXL12, FBXL19, FCGR1A, FCGR2A, FCGR2C, FGF5, FGFR4, FHIP1A, FIZ1, FJX1, FKBP2, FLG2, FOXN2, FPGS, FRMD1, FSCN2, FZD6, GABRA5, GABRR1, GAGE1, GALNT18, GAS6, GFER, GJC2, GLYAT, GLYATL1, GMDS, GOLGA6L1, GP1BB, GPC1, GPR15LG, GPR27, GPR35, GPR65, GPR83, GPT, GPT2, GRAMD1A, GRAMD4, GRIK5, GRK6, GSG1, GTF2H4, GYG2, HAGHL, HAPLN4, HAS3, HBE1, HCLS1, HES6, HGFAC, HMX2, HOGA1, HORMAD2, HPD, HPSE2, HSF1, HSPG2, HTRA1, HTRA4, ICAM5, IFI27, IFIT3, IFNE, IGDCC3, IGSF8, IKZF3, IL12A, IL31RA, INSC, INTS5, IQSEC3, IRX1, IRX4, ISLR, ITGB1, ITPR3, JAG2, KATNB1, KCNC3, KCNG1, KCNN3, KCTD15, KDM4A, KHDC1L, KHK, KIAA0825, KIAA1671, KIF18B, KIFC2, KLC3, KLRD1, KMT5C, KPNA7, KRABD3, KRTAP5-11, KRTAP5-2, KRTAP5-3, KRTAP5-4, KRTAP5-7, L3MBTL1, LAD1, LAIR1, LAMB3, LAMB4, LAMC2, LCTL, LDB3, LENG1, LENG9, LHX1, LHX2, LHX4, LIME1, LIN28A, LIPE, LMNB2, LMTK3, LPA, LRCH4, LRRC1, LRRC10, LRRC14, LRRC24, LRRC25, LRRC45, LSM14B, LSS, LTB, LYPD5, LZTFL1, MACROD2, MAEL, MAFK, MAP1S, MAPK11, MAPK8IP3, MBD3, MCF2L2, MED16, MEFV, MESP2, MEX3D, MFAP4, MGAT4B, MIER2, MIP, MITD1, MIX23, MIXL1, MMP1, MPL, MPZL2, MPZL3, MRAP, MRO, MRPL1, MRPL12, MRPL46, MRPS17, MRPS9, MS4A1, MS4A10, MS4A15, MS4A4A, MTERF3, MTFR1, MTMR1, MYBBP1A, MYO18A, MYOCD, MYPOP, NANOG, NAP1L4, NBEAL2, NBPF6, NCKAP1, NCS1, NDOR1, NEK2, NFAM1, NFKBIL1, NFXL1, NKAIN1, NKX2-3, NLRC3, NOC3L, NOG, NOS1, NOX4, NPAS2, NPC1, NPHS1, NTAQ1, NUDCD1, NUMA1, NXNL2, NXPH4, ODAPH, OGFR, OGT, OLAH, OLFML1, OLFML3, OPALIN, OPN4, OR10Q1, OR1S1, OR1S2, OR2W3, OR4C45, OR4D10, OR4D9, OR4X2, OR51B2, OR51B6, OR51E1, OR51S1, OR52H1, OR56A1, OR5B12, OR5B17, OR9Q1, ORC2, OTUD6A, OXSM, P2RY6, P3H2, PABIR3, PACSIN3, PAH, PANK4, PANX2, PARP10, PATE4, PAX2, PAX7, PBOV1, PCDH11Y, PCNT, PCSK9, PCYT1A, PDCD11, PDCD5, PDE6B, PDE7B, PDGFA, PET117, PFDN4, PFKFB1, PFKFB2, PGA3, PGA4, PGA5, PGCKA1, PHETA1, PHRF1, PI16, PILRB, PISD, PKIB, PLA2G2A, PLA2G2F, PLAC8, PLAC9, PLCG1, PLEKHB1, PLIN4, PLPPR5, PLXNA1, PLXNB1, PLXNB2, PM20D1, POLG2, POLRMT, PPIAL4A, PPIAL4G, PPIL6, PPM1J, PPP1CB, PPP1R13L, PPP1R16A, PPP1R1A, PPP1R37, PPP2R3B, PPP3R1, PPP6R1, PPP6R2, PRAMEF1, PRAMEF10, PRDM14, PRDM15, PRELP, PRLR, PROM1, PRPF19, PRR22, PRR7, PRRC2A, PSAT1, PTCHD4, PTPRC, PUS7, PWP2, PWWP2B, PXMP4, QTRT1, RAB11FIP3, RAB12, RAB43, RAC3, RAD54B, RADIL, RAI1, RANBP6, RARRES2, RASGRP4, RASSF10, RD3, RELB, RGP1, RGS16, RHD, RIMBP3, RNF170, RNF44, RNFT2, RPE, RUBCNL, RUSC2, S100A5, SACK1A, SACK1F, SACK1G, SAMD10, SAMD7, SAP25, SBNO2, SCAF1, SCG3, SCIMP, SCML4, SCN11A, SCOC, SDF2L1, SEC11C, SEC16A, SEMA3E, SEMA4C, SETD5, SF3A2, SFT2D1, SGTA, SH2D3A, SH2D5, SH3BP5L, SH3GL1, SH3RF2, SH3TC1, SHISA9, SIRT7, SKAP1, SLAMF7, SLC12A3, SLC14A2, SLC16A3, SLC17A9, SLC19A1, SLC22A25, SLC22A8, SLC24A4, SLC25A1, SLC25A15, SLC25A45, SLC28A1, SLC2A4, SLC2A9, SLC30A10, SLC35F1, SLC36A2, SLC38A1, SLC38A12, SLC39A3, SLC4A8, SLC6A4, SLC8A2, SLCO4A1, SLIRP, SMN1, SMTN, SNAPC4, SPAG4, SPAG6, SPATA21, SPATA2L, SPDYE8, SPIB, SPN, SPOCK2, SRPK1, SSX5, STC2, STK32C, STMN2, SURF6, SYNPO2L, SYT6, SYT9, TAF13, TARBP2, TAT, TBXA2R, TCF19, TCHH, TEX101, TFAP2D, THOC1, THOP1, TICAM1, TIGD5, TIMM29, TIPE2, TMC3, TMC6, TMC7, TMEM102, TMEM132A, TMEM17, TMEM176A, TMEM176B, TMEM250, TMEM60, TMEM86B, TMIGD2, TMPRSS4, TNFRSF6B, TNFRSF9, TPRKB, TPRN, TRABD, TRAF2, TREML4, TRIB3, TRIM48, TRIM6, TRIM60, TRMT11, TRNT1, TRPV1, TSLIG3C, TTC39A, TTL, TUBB4A, U2AF2, UBASH3B, UCN, UCN2, UGT2B15, ULK1, UNC45B, URGCP, USP27X, USP36, VAC14, WDR24, WDR72, WDR90, WFDC8, WFIKKN1, WIPF3, WNK2, WNT6, WNT9A, WT1, YDJC, YJEFN3, YWHAG, ZAN, ZBTB5, ZFPM1, ZGPAT, ZMAT1, ZNF219, ZNF414, ZNF492, ZNF493, ZNF512B, ZNF524, ZNF648, ZNF662, ZNF740, ZNF768, ZNF77, ZNF784, ZNF853, ZNHIT2, ZSWIM8

Column: 41467_2019_12125_MOESM5_ESM.xlsx-control-BRCA2_diff_genes-Gene_Symbol
Caption: in keratins and an increase in immune-related genes (Supplementary Fig. 1g and Supplementary Data **3**)  Supplementary Data 3
Genes (64): AGO2, APLN, CAPN15, CASKIN1, CCAR2, CD164L2, CDIP1, CEP170B, CLDN19, CMC1, CMPK2, COL11A2, COLGALT1, COPZ2, COXFA4L3, CTAGE6, CXCL10, CXCL11, CXCL17, DIAPH2, ETV7, FDCSP, FUT5, GALNT18, GAREM2, GOLGA6C, HAO2, HMCES, IFIH1, IL17B, ITGB3, KRT5, KRT86, LANCL3, LGR6, MILR1, MLPH, MMP1, MROH1, NELFCD, NEURL1, NPIPB3, NSMF, NUDT4B, NUTM2A, OLFM1, OSBPL6, PDE6G, PDZK1IP1, PLPP7, PSG5, RAB4B, RFLNA, S100B, SCN2A, SIX3, SLAMF8, SLC35F6, SLC7A2, SSUH2, SYT8, TNNI2, UBALD1, ZSCAN25

Column: 41467_2019_12125_MOESM4_ESM.xlsx-common-Gene_Symbol
Caption: (n = 3 each, from nulliparous and parous women). Known myoepithelial cell markers (e.g., ACTG**2**)  Supplementary Data 2
Genes (745): ABCA10, ABCA6, ABCA8, ABCA9, ABI3BP, ABL1, ABT1, ABTB3, ACADS, ACER3, ACOX3, ACTA2, ACTG2, ACTN1, ACTN4, ADAM12, ADAM19, ADAM33, ADAMTS15, ADAMTSL3, ADAMTSL4, ADCYAP1R1, ADD3, ADGRA2, ADGRG1, ADH1B, ADORA2B, ADRB2, AGRN, AIF1L, AJUBA, AKAP12, ALDH1A1, ALDH1A2, ALDH2, AMIGO2, ANAPC15, ANGPTL1, ANGPTL2, ANK2, ANKRD29, ANKRD33B, ANKRD49, ANO1, ANO9, ANOS1, ANPEP, ANTXR2, ANXA3, AOPEP, APOC1, APOD, ARAP2, ARHGAP24, ARHGAP25, ARHGAP29, ARHGAP5, ARHGAP6, ARHGEF35, ARHGEF5, ARL6IP5, ARRDC4, ASB1, ASTN1, ATP1B1, BASP1, BCAR3, BDKRB1, BEX5, BGN, BHLHE22, BHLHE40, BICC1, BIN1, BLCAP, BMP1, BOP1, C11orf96, C16orf89, C17orf58, C19orf33, C1QA, C1R, C1S, C1orf116, C1orf54, C3, C6orf132, C7, CACNA1G, CACUL1, CADM1, CAMSAP1, CAMTA2, CAPN6, CARD10, CAV1, CAV2, CBLB, CCDC149, CCDC152, CCDC71, CCDC80, CCDC92, CCL19, CCL26, CCN5, CCNC, CD200, CD248, CD276, CD9, CD99, CDC42EP3, CDC50B, CDCP1, CDH3, CDKN1C, CDR2, CEACAM1, CEBPB, CELF2, CERCAM, CFD, CFH, CFI, CH25H, CHD7, CHKB, CHMP4C, CHRDL1, CHST15, CILP, CLEC2B, CLEC3B, CLIP3, CMTM7, CNN1, CNTN3, CNTNAP3, COBLL1, COL14A1, COL15A1, COL17A1, COL1A1, COL1A2, COL3A1, COL4A5, COL4A6, COL5A1, COL5A2, COL5A3, COL6A1, COL6A2, COL6A3, COL6A6, COLEC12, COLGALT2, CORO1C, COXFA4L2, CPE, CPXM1, CPXM2, CPZ, CRABP2, CRAT, CREB3L1, CRIM1, CRIP1, CRISPLD2, CRKL, CROCC, CRTAP, CRY2, CSF1R, CST3, CST6, CTHRC1, CTSF, CTSK, CTSL, CXCL12, CYB5D1, CYBA, CYBRD1, CYGB, CYP1B1, CYP26A1, CYP4F11, CYRIB, DAAM2, DACT1, DCHS1, DCLK1, DCN, DENND2A, DIAPH1, DIP2C, DKK3, DLG5, DLK1, DLK2, DLL1, DMD, DMKN, DNAJB1, DNM1, DNMBP, DPF1, DPP4, DPT, DPYS, DRC11, DSG2, DSP, DST, DUSP4, DUSP7, DYNC2LI1, EBF1, ECM1, ECM2, ECRG4, EDNRB, EFEMP2, EFNA1, EFNA3, EGFLAM, EHD4, EIF2B2, ELANE, ELN, EMB, EMILIN1, EMILIN2, EML1, EMP3, ENPEP, EPCAM, EPHA1, EPHB1, EPHX1, EPPK1, ERG, ESRP2, EXOSC4, EZR, F10, F11R, F2R, F2RL1, FAM110C, FAM199X, FAM43A, FAP, FAT2, FAT4, FBLN1, FBLN2, FBLN5, FBLN7, FBN1, FBXL7, FBXO2, FBXO32, FCGRT, FHL1, FHL2, FIBIN, FKBP10, FMO1, FMO3, FMOD, FN1, FNBP1, FOXF2, FOXP2, FREM1, FUCA2, FXYD1, FZD10, GALNT12, GALNT16, GALNT3, GALNT6, GAREM1, GAS7, GATA3, GDF10, GFPT2, GLIPR2, GLIS1, GOLGA7B, GOLM1, GPC3, GPNMB, GPR183, GPR87, GPRC5A, GREM2, GRHL2, GRIA4, GRID1, GRIP2, GRP, GSN, GTF2F2, GTF2H2C_2, HAS2, HAS3, HEPHL1, HGF, HIBADH, HMCN1, HOXC9, HPSE2, HRAS, HSBP1L1, HSPA12B, HSPA1A, HSPA4L, HSPB1, HTRA1, HTRA3, HYCC1, ID2, ID3, IFFO2, IGDCC4, IGF1, IGFBP4, IGFBP6, IGLL5, IGSF10, IL10RA, IL16, IL17B, IL1R1, IL1R2, IL1RAP, INAVA, INSYN1, INTS12, IRF6, IRX1, IRX2, IRX4, ITGA3, ITGA4, ITGA5, ITGA6, ITGB1, ITGB8, JADE3, JAG2, JDP2, JPH2, KCNA1, KCNE4, KCNG1, KCNH3, KCNK3, KCNMA1, KDELR3, KIAA1671, KLF4, KLF9, KLHL2, KLHL42, KLK8, KRT14, KRT16, KRT17, KRT5, KRT6B, KRT8, LAD1, LAMA1, LAMA2, LAMA3, LAMA4, LAMB1, LAMB3, LAMC2, LAMC3, LAMP2, LARGE2, LDB2, LEF1, LGALS3BP, LGI4, LGMN, LHFPL2, LIMK1, LIMK2, LLGL2, LNX2, LOX, LOXL1, LRATD2, LRP1, LRRC17, LRRC8C, LRRN1, LSP1, LTBP4, LUM, LZTR1, MAF, MAFB, MAN1A1, MAP1A, MAP7, MCPH1, MDFI, MDK, MEDAG, MEIS2, MEIS3, MET, METRNL, MFAP2, MFAP4, MFAP5, MFNG, MIA, MICB, MICU3, MITF, MMP16, MMP19, MMP2, MPPED1, MPZL2, MRC2, MRPS12, MRPS17, MSI1, MSI2, MSX1, MT1F, MTARC2, MTF2, MTHFR, MXRA5, MXRA8, MYH11, NAGLU, NAV2, NDFIP2, NEDD4L, NEDD9, NEFM, NEGR1, NETO2, NEXN, NFASC, NFATC4, NFIB, NFKBIA, NGFR, NHSL3, NID1, NID2, NIN, NOVA1, NR1H3, NR2F1, NR2F2, NR4A1, NRG1, NSG1, NT5DC3, NT5E, NTF3, NTF4, NTRK2, OAF, OCIAD2, OGN, OLFML2A, OLFML2B, OLFML3, OSR2, OXER1, OXTR, PAM, PAPSS2, PARP1, PCDH18, PCED1B, PCOLCE, PDE1B, PDE1C, PDGFRA, PDGFRB, PDGFRL, PDLIM2, PEAR1, PENK, PERP, PHF2, PHLDB1, PI15, PI16, PID1, PIP5K1B, PKDCC, PKP1, PKP2, PLAC9, PLAGL1, PLBD1, PLCB4, PLCL2, PLP2, PLPP2, PLS3, PLSCR4, PLTP, PLXDC1, PLXNB1, PPP1R12C, PRICKLE1, PROM1, PRRX1, PRRX2, PRSS8, PRTFDC1, PTGDS, PTGER4, PTGES, PTGIS, PTH1R, PTPN14, PTPRE, PTPRF, PTPRT, PXDN, QRFPR, RAB11FIP4, RAB3IL1, RAB4A, RAB6B, RAMP1, RARRES2, RASD1, RASSF2, RASSF4, RCAN2, RCN3, RCSD1, RCVRN, RECK, REX1BD, RFX8, RGMA, RGS11, RGS2, RGS4, RIPK4, RIPOR3, RNASE4, RNASE7, RNF130, RNF144B, RNF152, ROBO1, ROM1, RPS6KA1, RPS6KA5, RRS1, RSPO3, RTL8B, RUNDC3B, RUNX1T1, RUNX2, S100A2, S100A4, S100B, SAA1, SACK1H, SBSPON, SCARA5, SCD, SCNN1G, SDK2, SEC11C, SELENBP1, SELENOP, SEMA3C, SERP2, SERPINB5, SERPINB8, SERPINE1, SERPINF1, SESN1, SFMBT1, SFN, SFRP2, SFRP4, SGCD, SH3BGR, SH3KBP1, SHOX2, SHROOM3, SINHCAF, SIX2, SLC17A7, SLC22A3, SLC25A33, SLC2A12, SLC35F3, SLC38A1, SLC40A1, SLC7A2, SLIT2, SLIT3, SLMAP, SMOC2, SMPDL3A, SMYD1, SNCA, SNX21, SNX29, SOWAHC, SPAG7, SPINT2, SPOCK1, SPON2, SPP1, SPRTN, SPSB1, SPTBN5, SRPX, SSC5D, SSR3, SSX2IP, ST3GAL5, STAC2, STAMBPL1, STARD13, STC2, STEAP4, STING1, STK17A, STK26, STK32B, STMN2, STRA6, STRBP, STS, SULF1, SUSD1, SVEP1, SYDE1, SYNE4, SYNGR2, SYNM, SYT8, TAC1, TACSTD2, TAGLN, TAP2, TBC1D2B, TBX15, TCF7, TCIM, TCIRG1, TENM2, TENT5A, TENT5B, TES, TFAP2A, TFAP2B, TFAP2C, TFPI, TGFB3, TGFBI, THBS2, TIMP1, TIMP2, TIMP3, TINAGL1, TK2, TMEM130, TMEM176A, TMEM176B, TMEM237, TMEM40, TMSB4X, TMTC1, TNFAIP2, TNFAIP6, TNFRSF10D, TNFSF13B, TNN, TNNI2, TNNT1, TNNT2, TNS2, TNS4, TP53I3, TP63, TPD52L1, TPM1, TPM4, TPPP3, TRIM29, TRNP1, TSLP, TSPAN2, TTC14, TTYH2, TWIST1, UGT8, USB1, USP20, USP31, VAMP5, VASN, VASP, VAT1L, VCAM1, VCAN, VRTN, VSNL1, VSTM4, WDR1, WFS1, WLS, WNT11, WNT2, ZBTB20, ZBTB7C, ZBTB9, ZCCHC24, ZDHHC15, ZDHHC23, ZEB1, ZEB2, ZFHX4, ZNF165, ZNF385D, ZNF81

Column: 41467_2019_12125_MOESM4_ESM.xlsx-nulliparous-Gene_Symbol
Caption: (n = 3 each, from nulliparous and parous women). Known myoepithelial cell markers (e.g., ACTG**2**)  Supplementary Data 2
Genes (1565): AASDH, ABCA10, ABCA6, ABCA8, ABCA9, ABCB4, ABCD4, ABCG1, ABHD14A, ABI3BP, ABL1, ABT1, ABTB3, ACADS, ACER3, ACOX3, ACTA2, ACTG2, ACTN1, ACTN4, ACTR1B, ACVR2B, ACYP1, ADAM12, ADAM19, ADAM33, ADAMTS15, ADAMTS18, ADAMTS2, ADAMTS4, ADAMTSL1, ADAMTSL3, ADAMTSL4, ADARB1, ADCYAP1R1, ADD3, ADGRA2, ADGRA3, ADGRG1, ADH1B, ADIRF, ADORA2B, ADRA2A, ADRB2, AFAP1L2, AGRN, AIF1L, AIPL1, AJAP1, AJUBA, AKAP12, AKAP6, AKR1C3, ALDH16A1, ALDH1A1, ALDH1A2, ALDH2, ALDH6A1, ALG11, ALG6, ALKAL2, ALYREF, AMIGO2, AMZ1, ANAPC15, ANGPTL1, ANGPTL2, ANGPTL4, ANK2, ANKRD29, ANKRD33B, ANKRD37, ANKRD42, ANKRD49, ANO1, ANO9, ANOS1, ANPEP, ANTXR2, ANXA3, AOPEP, APBB3, APOBEC3F, APOC1, APOD, AQP1, ARAP2, ARFRP1, ARHGAP1, ARHGAP24, ARHGAP25, ARHGAP29, ARHGAP33, ARHGAP5, ARHGAP6, ARHGEF35, ARHGEF5, ARK2N, ARL4A, ARL6IP5, ARRDC4, ASAP3, ASB1, ASH2L, ASTN1, ATF3, ATOSA, ATP1B1, ATP6V0D1, ATXN7L3B, B3GAT1, B4GALT6, BAG2, BAG4, BAHD1, BASP1, BBS12, BCAR3, BCKDHA, BCL7A, BDKRB1, BDKRB2, BEX5, BGN, BHLHE22, BHLHE40, BICC1, BIN1, BLCAP, BMERB1, BMF, BMP1, BMP4, BNC2, BOP1, BTG2, C11orf96, C12orf57, C12orf75, C14orf93, C16orf89, C17orf100, C17orf58, C19orf33, C1QA, C1R, C1S, C1orf116, C1orf226, C1orf54, C3, C6orf132, C7, CA2, CACNA1G, CACNB4, CACUL1, CADM1, CADM4, CALHM2, CAMK1, CAMSAP1, CAMTA2, CAPN6, CARD10, CASKIN2, CASQ2, CAT, CATSPERG, CAV1, CAV2, CBL, CBLB, CBLL1, CCDC149, CCDC152, CCDC163, CCDC18, CCDC61, CCDC71, CCDC80, CCDC92, CCL19, CCL21, CCL26, CCN5, CCNC, CCNDBP1, CCNF, CCNJL, CCR7, CCSER1, CD200, CD248, CD276, CD68, CD9, CD99, CDC34, CDC42EP3, CDC50B, CDCA7, CDCP1, CDH1, CDH11, CDH16, CDH3, CDIP1, CDK19, CDK2, CDK7, CDKN1A, CDKN1C, CDR2, CDS2, CEACAM1, CEBPB, CELF2, CEP152, CEP290, CEP44, CERCAM, CERS6, CFD, CFH, CFI, CH25H, CHAC1, CHD7, CHGA, CHKB, CHMP4C, CHN1, CHRDL1, CHST15, CHTF8, CILP, CLDN22, CLEC16A, CLEC2B, CLEC3B, CLIP3, CLXN, CMTM7, CNKSR1, CNN1, CNRIP1, CNTN3, CNTN4, CNTNAP3, COBLL1, COG4, COL11A1, COL11A2, COL13A1, COL14A1, COL15A1, COL17A1, COL1A1, COL1A2, COL3A1, COL4A5, COL4A6, COL5A1, COL5A2, COL5A3, COL6A1, COL6A2, COL6A3, COL6A6, COLEC12, COLGALT2, COMMD10, COPS8, COPZ2, CORO1C, COXFA4L2, CPE, CPED1, CPVL, CPXM1, CPXM2, CPZ, CRABP2, CRAT, CREB3L1, CREB3L4, CRIM1, CRIP1, CRISPLD2, CRKL, CROCC, CRTAC1, CRTAP, CRY2, CSF1R, CSGALNACT1, CSNK1A1, CSPG4, CSRNP1, CST3, CST6, CSTA, CTBS, CTHRC1, CTIF, CTSF, CTSK, CTSL, CTSO, CTU2, CXCL12, CXCL6, CYB561D2, CYB5D1, CYB5D2, CYB5R3, CYBA, CYBRD1, CYGB, CYP1B1, CYP26A1, CYP4A11, CYP4F11, CYRIB, CZIB, DAAM2, DACT1, DAPK3, DBNDD1, DBNL, DBR1, DCHS1, DCLK1, DCN, DCTPP1, DCX, DDAH1, DDIT4, DDIT4L, DDX31, DDX43, DEF6, DENND2A, DGKA, DHRS3, DIAPH1, DIP2C, DIRAS1, DKK2, DKK3, DLG5, DLK1, DLK2, DLL1, DLX1, DMAC2L, DMD, DMKN, DMRT2, DMRTA1, DNAAF5, DNAJA4, DNAJB1, DNAJC6, DNER, DNM1, DNMBP, DOK5, DPF1, DPH2, DPP4, DPT, DPYS, DRAP1, DRC11, DRG1, DSG2, DSP, DST, DTNB, DTX4, DUSP11, DUSP14, DUSP4, DUSP7, DYNC2H1, DYNC2LI1, DZANK1, E2F7, EBF1, ECE2, ECEL1, ECM1, ECM2, ECRG4, ECT2, EDA, EDNRB, EEF1AKMT1, EEF1E1, EEIG2, EFCC1, EFEMP2, EFNA1, EFNA3, EFNA5, EFR3A, EGFL6, EGFLAM, EGLN3, EHD4, EID3, EIF2AK3, EIF2B2, EIF2B3, EIF3K, EIF5B, ELANE, ELK3, ELMOD2, ELN, ELOVL7, ELP6, EMB, EMILIN1, EMILIN2, EML1, EMP1, EMP3, ENPEP, EPCAM, EPG5, EPHA1, EPHA8, EPHB1, EPHX1, EPPK1, ERCC4, ERG, ERGIC3, ERRFI1, ESF1, ESPNL, ESRP2, ESS2, ETF1, EVI5L, EVL, EXOSC4, EZR, F10, F11R, F2R, F2RL1, F2RL2, FAH, FAIM2, FAM110C, FAM114A1, FAM120B, FAM162B, FAM171B, FAM199X, FAM24B, FAM3A, FAM43A, FAP, FARP1, FARS2, FAT2, FAT4, FAXDC2, FBLIM1, FBLN1, FBLN2, FBLN5, FBLN7, FBN1, FBXL7, FBXO2, FBXO24, FBXO32, FCGRT, FCSK, FEM1C, FEN1, FEZ2, FGB, FGF2, FGFR3, FHIP2B, FHL1, FHL2, FIBIN, FJX1, FKBP10, FKBP4, FMO1, FMO3, FMOD, FN1, FNBP1, FNDC5, FOXD1, FOXF2, FOXN2, FOXP2, FOXQ1, FREM1, FRMD4B, FTO, FTSJ3, FUBP1, FUCA2, FXYD1, FZD10, FZD8, GADD45G, GALC, GALNT10, GALNT11, GALNT12, GALNT14, GALNT16, GALNT3, GALNT6, GALT, GAN, GAREM1, GARIN4, GARNL3, GAS7, GATA3, GBP3, GCA, GDF10, GDF11, GEM, GEMIN5, GET1, GFOD1, GFOD2, GFPT2, GHDC, GINS2, GJA4, GKAP1, GLB1L2, GLIPR1, GLIPR2, GLIS1, GLT8D1, GMCL2, GMDS, GMEB2, GMNN, GNG2, GNL2, GOLGA7B, GOLM1, GPAM, GPC1, GPC3, GPM6A, GPNMB, GPR132, GPR137, GPR183, GPR87, GPRASP1, GPRC5A, GPT2, GPX7, GRAMD2B, GRB14, GREM2, GRHL2, GRHPR, GRIA3, GRIA4, GRID1, GRIP1, GRIP2, GRM8, GRP, GSN, GTF2B, GTF2F2, GTF2H2C_2, GTPBP8, GTSE1, GUCY1A1, GULP1, GXYLT2, GZF1, GZMA, H2BC18, H6PD, HAS2, HAS3, HBA1, HBEGF, HELQ, HEPHL1, HERC6, HES1, HEXD, HEYL, HGF, HIBADH, HLA-DQA1, HLA-DRA, HMCN1, HMGA2, HMGB3, HOPX, HOXA10, HOXC9, HOXD8, HPN, HPS5, HPSE2, HRAS, HS3ST1, HSBP1L1, HSD17B11, HSPA12B, HSPA1A, HSPA1B, HSPA4L, HSPA6, HSPB1, HTRA1, HTRA3, HYCC1, IAH1, ID2, ID3, IDH3G, IFFO2, IFIT1, IFITM1, IFNLR1, IGDCC4, IGF1, IGFBP4, IGFBP6, IGFBP7, IGLL5, IGSF10, IGSF8, IGSF9, IL10RA, IL16, IL17B, IL1B, IL1R1, IL1R2, IL1RAP, IL23A, IL33, ILRUN, INAVA, INMT, INPP5J, INSYN1, INTS12, INTS13, IPO11, IQCN, IQGAP2, IRAK1BP1, IRF6, IRF8, IRX1, IRX2, IRX4, ISCA2, ISM1, ITGA2, ITGA3, ITGA4, ITGA5, ITGA6, ITGB1, ITGB8, ITM2A, ITPRIPL1, JADE3, JAG2, JAM2, JCHAIN, JDP2, JPH2, JUNB, KANK1, KAT6B, KAZALD1, KCNA1, KCNE4, KCNG1, KCNH3, KCNJ11, KCNJ2, KCNJ8, KCNK3, KCNMA1, KCNMB1, KCTD17, KDELR3, KDM7A, KIAA0586, KIAA1671, KIF1A, KL, KLC3, KLF10, KLF16, KLF4, KLF8, KLF9, KLHDC1, KLHL2, KLHL42, KLK1, KLK5, KLK8, KRI1, KRT14, KRT16, KRT17, KRT5, KRT6B, KRT7, KRT8, KYAT1, LAD1, LAMA1, LAMA2, LAMA3, LAMA4, LAMB1, LAMB3, LAMC2, LAMC3, LAMP2, LAMTOR1, LARGE2, LDB2, LEF1, LGALS1, LGALS3BP, LGI4, LGMN, LGR4, LHFPL2, LIMK1, LIMK2, LIX1L, LLGL2, LNX2, LOC728743, LOX, LOXL1, LOXL2, LRATD2, LRFN5, LRP1, LRRC17, LRRC75B, LRRC8C, LRRK2, LRRN1, LSAMP, LSP1, LTBP2, LTBP4, LUM, LXN, LY75, LY96, LYAR, LYPLAL1, LZTR1, MAB21L1, MACIR, MAF, MAFB, MAN1A1, MAN1C1, MAOB, MAP1A, MAP3K1, MAP3K12, MAP6, MAP6D1, MAP7, MARS2, MASP2, MATCAP2, MATN1, MBNL1, MCAM, MCPH1, MDFI, MDK, MED21, MEDAG, MEGF10, MEGF6, MEIS2, MEIS3, MET, METAP1, METRNL, MEX3C, MFAP1, MFAP2, MFAP4, MFAP5, MFNG, MFSD2A, MGP, MGST1, MIA, MICB, MICU3, MID1, MID2, MIEN1, MIMS1, MINDY3, MITF, MLLT11, MMGT1, MMP10, MMP12, MMP16, MMP19, MMP2, MMP3, MOSPD1, MPDU1, MPP3, MPP7, MPPED1, MPZL2, MRC2, MRGPRF, MRPS12, MRPS17, MSI1, MSI2, MSL2, MSMO1, MSX1, MT-ND2, MT1A, MT1F, MTARC2, MTF1, MTF2, MTHFD2, MTHFR, MTSS1, MX2, MXD1, MXRA5, MXRA7, MXRA8, MYBL1, MYH11, MYL5, MYO15B, MYRF, N4BP2L1, NAALADL1, NACC2, NAGLU, NAV2, NCALD, NCAM1, NCAM2, NCR1, NDFIP2, NDNF, NDUFA10, NEDD4L, NEDD9, NEFM, NEGR1, NEMP2, NES, NETO2, NEXN, NFASC, NFATC2, NFATC4, NFIB, NFKB1, NFKBIA, NGFR, NHLRC3, NHSL3, NIBAN1, NID1, NID2, NIFK, NIN, NINL, NIPA2, NIPSNAP3A, NLGN1, NLK, NMB, NME9, NOC3L, NOG, NOL4L, NOL6, NOP16, NOP2, NOP56, NOTCH4, NOVA1, NPC1, NR1H3, NR2F1, NR2F2, NR4A1, NR4A2, NRCAM, NRG1, NRP2, NSG1, NSMCE2, NT5DC3, NT5E, NTF3, NTF4, NTRK2, NUCB2, NUCLEOLIN, NUDCD1, NUDCD3, NUDT1, NUDT14, NUDT18, NUP35, NUP58, OAF, OCIAD2, OCLN, OGN, OLFM2, OLFML2A, OLFML2B, OLFML3, OSBPL5, OSGEP, OSGIN2, OSR2, OTUD6B, OVGP1, OXER1, OXTR, P3H2, PAICS, PAM, PANX1, PAPPA, PAPSS2, PARM1, PARP1, PARP10, PARP16, PAWR, PBX1, PCBD1, PCDH18, PCDHB4, PCED1B, PCOLCE, PCSK9, PDCD11, PDE1B, PDE1C, PDGFD, PDGFRA, PDGFRB, PDGFRL, PDK4, PDLIM2, PDLIM5, PDPN, PEAR1, PENK, PERP, PEX11B, PHF2, PHKG2, PHLDB1, PHLPP1, PI15, PI16, PI4KB, PIANP, PID1, PIP5K1B, PJVK, PKDCC, PKP1, PKP2, PKP3, PLA2G4C, PLAC9, PLAGL1, PLBD1, PLCB4, PLCD1, PLCG2, PLCH1, PLCL1, PLCL2, PLEKHG4, PLIN2, PLK5, PLP2, PLPP2, PLS3, PLSCR4, PLTP, PLXDC1, PLXNB1, PLXNC1, PMEL, PMF1-BGLAP, PNLDC1, POC5, POGK, POLE3, POLR1G, POLR3GL, POPDC1, POPDC2, POT1, POU2AF2, PPAN, PPIC, PPM1M, PPP1R10, PPP1R12C, PPP1R13L, PPP1R16B, PPP1R3F, PPP2R2D, PRDM1, PRDM5, PRDM8, PRELID3B, PRICKLE1, PRICKLE2, PRIMPOL, PRNP, PROCR, PROM1, PRRT2, PRRX1, PRRX2, PRSS8, PRTFDC1, PRXL2C, PSAT1, PTDSS1, PTEN, PTGDS, PTGER2, PTGER4, PTGES, PTGIS, PTH1R, PTPA, PTPN14, PTPN18, PTPRE, PTPRF, PTPRH, PTPRT, PTRH2, PTTG1, PTX3, PUS1, PVR, PXDN, PYCARD, QRFPR, RAB11FIP4, RAB15, RAB25, RAB38, RAB3IL1, RAB40C, RAB4A, RAB6B, RAB8B, RALGAPA2, RALGPS1, RAMP1, RAPGEF1, RARRES2, RASA3, RASD1, RASL11A, RASSF1, RASSF2, RASSF4, RASSF7, RAVER2, RBBP5, RBM12, RCAN2, RCE1, RCN3, RCSD1, RCVRN, RDH13, RECK, REEP6, RELN, REX1BD, RFLNB, RFTN1, RFX1, RFX8, RGMA, RGS1, RGS11, RGS16, RGS2, RGS4, RGS5, RHBDF1, RHOU, RIPK4, RIPOR3, RNASE1, RNASE4, RNASE7, RNF115, RNF126, RNF130, RNF144B, RNF152, RNF170, RNF39, RNF43, RNH1, ROBO1, ROM1, ROR2, RPA3, RPAP3, RPL7L1, RPS6KA1, RPS6KA5, RPS6KB2, RRAD, RRP15, RRS1, RSPO3, RSRC1, RTCB, RTL8B, RTP3, RUBCNL, RUNDC3B, RUNX1T1, RUNX2, S100A2, S100A4, S100A7, S100B, SAA1, SACK1B, SACK1F, SACK1H, SBK1, SBSPON, SCARA5, SCCPDH, SCD, SCML2, SCN7A, SCNN1G, SCYL3, SDCBP, SDF2L1, SDK2, SEC11C, SEC13, SEC22A, SEC24B, SELENBP1, SELENOP, SEMA3C, SEMA5B, SEMA6A, SENP7, SENP8, SERP2, SERPINA1, SERPINA3, SERPINB5, SERPINB6, SERPINB8, SERPINE1, SERPINF1, SERTAD1, SESN1, SFMBT1, SFN, SFRP2, SFRP4, SFXN4, SGCD, SGPP1, SGSM3, SH2D3C, SH2D5, SH3BGR, SH3BGRL2, SH3BP5L, SH3KBP1, SH3RF1, SH3RF2, SHC3, SHOX2, SHROOM3, SIMC1, SINHCAF, SIRPA, SIRT5, SIX2, SLC10A7, SLC17A7, SLC17A9, SLC18A2, SLC1A4, SLC22A3, SLC25A20, SLC25A30, SLC25A33, SLC25A51, SLC2A12, SLC2A14, SLC2A3, SLC30A1, SLC35A1, SLC35B4, SLC35F3, SLC36A1, SLC38A1, SLC38A10, SLC39A6, SLC40A1, SLC44A1, SLC45A1, SLC6A16, SLC6A6, SLC7A1, SLC7A2, SLIT2, SLIT3, SLMAP, SMARCAL1, SMG7, SMOC2, SMPDL3A, SMYD1, SNAPC4, SNAPIN, SNCA, SNX21, SNX29, SNX8, SOAT1, SOCS3, SOD2, SORCS2, SOSTDC1, SOWAHC, SP4, SPAG7, SPATA2L, SPDYE8, SPINT2, SPOCK1, SPON2, SPP1, SPPL3, SPRTN, SPSB1, SPTBN5, SRPK2, SRPX, SRRD, SSC5D, SSR3, SSR4, SSX2IP, ST3GAL1, ST3GAL5, ST6GAL2, ST8SIA2, STAC, STAC2, STAMBPL1, STARD13, STC2, STEAP4, STING1, STK16, STK17A, STK26, STK32B, STMN2, STMN3, STON1, STRA6, STRBP, STS, SULF1, SUSD1, SUV39H2, SVEP1, SYBU, SYDE1, SYNE4, SYNGR2, SYNM, SYT8, TAC1, TACSTD2, TAFA5, TAGLN, TANGO6, TAP2, TBC1D19, TBC1D22A, TBC1D2B, TBC1D30, TBCD, TBX15, TCEA2, TCEAL2, TCF7, TCIM, TCIRG1, TCN2, TENM2, TENT5A, TENT5B, TERB2, TES, TESC, TET1, TEX11, TEX2, TF, TFAP2A, TFAP2B, TFAP2C, TFPI, TGFB3, TGFBI, THBS2, THBS4, THUMPD2, TIMP1, TIMP2, TIMP3, TINAGL1, TK2, TLE3, TLR5, TMCO6, TMED3, TMEM130, TMEM163, TMEM176A, TMEM176B, TMEM201, TMEM204, TMEM219, TMEM230, TMEM237, TMEM240, TMEM258, TMEM40, TMEM64, TMEM81, TMEM88, TMEM9, TMSB4X, TMTC1, TMTC4, TNFAIP2, TNFAIP6, TNFAIP8, TNFRSF10D, TNFRSF14, TNFRSF4, TNFSF13B, TNFSF9, TNN, TNNI2, TNNT1, TNNT2, TNPO1, TNS2, TNS4, TOR2A, TOX3, TP53I3, TP53INP2, TP63, TPD52L1, TPK1, TPM1, TPM2, TPM4, TPPP3, TPRN, TRIB3, TRIL, TRIM29, TRIM38, TRIM6, TRIML2, TRMT61B, TRNP1, TRO, TRPC1, TRPT1, TRPV2, TSLIG1, TSLP, TSPAN11, TSPAN13, TSPAN2, TSPAN3, TTC14, TTC19, TTC7B, TTLL11, TTYH2, TULP4, TWIST1, TXNDC15, TXNL1, TYW2, UACA, UAP1, UBA7, UBASH3B, UBE2L3, UBE2L6, UGT8, UNC50, UQCRB, URM1, USB1, USP12, USP20, USP31, USP34, UTP11, UTP14C, VAMP5, VASN, VASP, VAT1L, VCAM1, VCAN, VDR, VEGFA, VEGFB, VKORC1L1, VNN1, VOPP1, VPS29, VPS37B, VPS37C, VRTN, VSNL1, VSTM4, VWCE, VWDE, WDR1, WDR77, WDR89, WFS1, WHAMM, WIF1, WIPF1, WIPI1, WLS, WNT11, WNT2, WNT5A, WTAP, WWC1, WWOX, XIRP1, XPA, YIPF1, YKT6, YPEL4, ZAN, ZBED4, ZBTB20, ZBTB38, ZBTB7C, ZBTB9, ZC3H12C, ZCCHC2, ZCCHC24, ZDHHC1, ZDHHC13, ZDHHC15, ZDHHC18, ZDHHC23, ZDHHC4, ZEB1, ZEB2, ZFHX4, ZFP36, ZFPM2, ZFYVE19, ZKSCAN5, ZMAT3, ZNF100, ZNF165, ZNF232, ZNF251, ZNF256, ZNF280C, ZNF318, ZNF367, ZNF385D, ZNF419, ZNF433, ZNF436, ZNF444, ZNF503, ZNF514, ZNF582, ZNF689, ZNF75D, ZNF800, ZNF81, ZNF836, ZPBP2, ZRSR2
